Source: Rummagene, which extracts columns of genes from supplementary tables. Genes are given as human symbols even where the study used another organism, and not in the table's order.

Genes (5): CAT GAA GLYAT SERPINA1 TSHZ1
Column: Table1.docx-3-5_-VAW-3

Paper: PMC13746197
